Paper: PMC6606803
Gene lists read by software from the paper's tables and supplementary files (Rummagene). Names were converted to human gene symbols, whatever the organism studied; row order is not kept.

Column: mBio.01006-19.nxml--Gene_name
Caption: was calculated using the ΔΔCT (threshold cycle) method with SETDB1 as an endogenous control. **Table 1**  Primers used for RT-qPCRICAM-1LMP1TRAF1A20CCR6FCRL3FCRL4TGFBR2CCR7MGST1DSTTSC22D3MCM10RAD51PCNARFC2SETDB1
Genes (17): CCR6 CCR7 DST FCRL3 FCRL4 ICAM1 MCM10 MGST1 PCNA PDLIM7 RAD51 RFC2 SETDB1 TGFBR2 TNFAIP3 TRAF1 TSC22D3
